Source: Rummagene, which extracts columns of genes from supplementary tables. Genes are given as human symbols even where the study used another organism, and not in the table's order.

Genes (10): F9 ATP5PF F10 F11 F5 F2 F7 F3 F8 F12
Column: plants-10-00735.nxml--Formula
Caption: In regard to rheological behavior, data is displayed in **Table 3**  Characterization of different DPE-NE formulationsF7F8F9F10F11F12

Paper: PMC8069845
